Paper: PMC10318529
Gene lists read by software from the paper's tables and supplementary files (Rummagene). Names were converted to human gene symbols, whatever the organism studied; row order is not kept.

Column: mmc1.doc-0-Gene
Caption: Supporting Table S1
Genes (9): GPR21, GAPDH, EPYC, ASB2, PTH1R, APPL1, TRPC3, MGP, LGI4
